Paper: PMC6801675
Gene lists read by software from the paper's tables and supplementary files (Rummagene). Names were converted to human gene symbols, whatever the organism studied; row order is not kept.

Column: ijms-20-04899.nxml--miR-1
Caption: The secondary structures of the duplexes (microRNA-mRNA) were also revealed through the latter webserver (**Table 5**)  Study of binding affinity between miRNA-mRNA duplexHOXB13BAMBISOD2BARD1TP53
Genes (12): A1CF ALDOA CHAC1 CRKL FGB GSTK1 HOXB13 MACC1 PAQR3 RPS19 STMN1 VHL

Column: ijms-20-04899.nxml--miR-2
Caption: The secondary structures of the duplexes (microRNA-mRNA) were also revealed through the latter webserver (**Table 5**)  Study of binding affinity between miRNA-mRNA duplexHOXB13BAMBISOD2BARD1TP53
Genes (10): BAMBI BMP2 BUB1 FGF2 KLF8 KMT2A LYN PPM1D XIAP ZNF703

Column: ijms-20-04899.nxml--miR-3
Caption: The secondary structures of the duplexes (microRNA-mRNA) were also revealed through the latter webserver (**Table 5**)  Study of binding affinity between miRNA-mRNA duplexHOXB13BAMBISOD2BARD1TP53
Genes (8): LAMB1 MDM2 ORAI2 PAQR3 RAN SLC7A11 SOD2 VAV3

Column: ijms-20-04899.nxml--miR-4
Caption: The secondary structures of the duplexes (microRNA-mRNA) were also revealed through the latter webserver (**Table 5**)  Study of binding affinity between miRNA-mRNA duplexHOXB13BAMBISOD2BARD1TP53
Genes (6): BARD1 CLMN HDGF REL SLC1A5 WT1

Column: ijms-20-04899.nxml--miR-5
Caption: The secondary structures of the duplexes (microRNA-mRNA) were also revealed through the latter webserver (**Table 5**)  Study of binding affinity between miRNA-mRNA duplexHOXB13BAMBISOD2BARD1TP53
Genes (8): CDK4 CHEK1 H2AZ1 PDCD4 RNF138 SLC7A5 TP53 VMP1

Column: ijms-20-04899.nxml--Gene; ijms-20-04899.nxml--Target_Gene
Caption: The secondary structures of the duplexes (microRNA-mRNA) were also revealed through the latter webserver (**Table 5**)  Study of binding affinity between miRNA-mRNA duplexHOXB13BAMBISOD2BARD1TP53
Genes (5): BAMBI BARD1 HOXB13 SOD2 TP53
